Paper: PMC11420079 (part 2 of 2)
Source: Rummagene, which extracts columns of genes from supplementary tables. Genes are given as human symbols even where the study used another organism, and not in the table's order.

Column: 41380_2024_2529_MOESM2_ESM.xlsx-3-Unnamed_1
Genes (907): AASS ABCC9 ABTB2 ACADL ACHE ACP5 ACTA2 ACTC1 ACTG2 ACTR3C ADAM12 ADAM33 ADAMTS1 ADAMTS12 ADAMTS15 ADAMTS16 ADAMTS19 ADAMTS2 ADAMTS20 ADAMTS6 ADAMTS7 ADAMTS9 ADAMTSL3 ADCY5 ADGRA2 ADGRB2 ADGRL2 ADGRL3 ADM2 ADRA2A AEBP1 AFAP1 AFAP1L2 AGRN AHNAK AHNAK2 AJUBA AK4 AKAP5 ALDH1A1 ALDH1L2 ALPK2 ALPK3 ALS2CL AMOTL1 AMOTL2 ANGPTL2 ANKLE1 ANKRD1 ANO5 ANXA8 ANXA8L1 APLP1 AQP1 AQP9 ARHGAP23 ARHGAP24 ARHGAP28 ARHGAP29 ARHGEF25 ARHGEF4 ARMH4 ARSI ARSJ ART4 ASAP3 ASPG ASPHD1 ASPN ASS1 ASXL3 ATRNL1 AXIN2 B3GALT2 B4GALNT4 B4GALT2 B9D1 BACE2 BAHCC1 BAMBI BCAR1 BCAS4 BCL11A BDNF BEND7 BMP1 BMP4 BMP6 BMPER BNC1 BST1 C14orf132 C1S C1orf226 C3orf52 C5orf63 C6orf132 CA3 CACNA1A CACNA2D1 CACNG8 CADM3 CADPS2 CALD1 CAMK2N1 CAP2 CAPN2 CAPN6 CASKIN2 CAV1 CAV2 CAVIN1 CAVIN3 CCDC184 CCDC40 CCDC8 CCDC80 CCDC81 CCN1 CCN2 CCN4 CCR10 CD24 CD248 CD300E CDC42EP1 CDC42EP5 CDH11 CDH2 CDH3 CDH6 CDH8 CDKN2B CDYL2 CEMIP CEP126 CERCAM CGNL1 CGREF1 CHAT CHD5 CHN1 CHPF CHST3 CIDEB CILP2 CKAP4 CLDN1 CLEC10A CLIP3 CLIP4 CLMN CLSTN2 CLU CMKLR2 CNKSR2 CNN3 CNTFR CNTN5 CNTN6 COBLL1 COL11A1 COL12A1 COL14A1 COL16A1 COL18A1 COL1A1 COL1A2 COL27A1 COL3A1 COL4A1 COL4A2 COL4A4 COL4A5 COL5A1 COL5A2 COL5A3 COL6A1 COL6A2 COL6A3 COL8A1 COL9A3 COPZ2 CPE CPXM1 CPZ CRABP2 CREB3L1 CRISPLD1 CRISPLD2 CSDC2 CSMD2 CSMD3 CSPG4 CSRP2 CTDSPL CTF1 CTHRC1 CTNNA3 CTNND2 CTTN CXCL14 CYB5R2 CYP27A1 CYP2W1 CYYR1 DAAM2 DACT1 DBN1 DCHS1 DCN DCSTAMP DCX DDAH1 DDR2 DDTL DDX43 DIP2C DIRAS2 DKK1 DKK3 DLC1 DLG5 DLK1 DMRTA1 DNAJA4 DOCK3 DOCK6 DOCK9 DPP10 DPP4 DPYSL3 DSC3 DSG2 DYNC1I1 DZIP1 DZIP1L EBF4 ECE1 EDA EDIL3 EFEMP1 EFEMP2 EFHD1 EFNA1 EFNA5 EFNB2 EFNB3 EFR3B EFS EGFL6 EGFLAM EGLN3 EHD2 EHD3 EIF5AL1 ELOVL2 EMILIN1 EMP2 ENAH ENC1 ENHO ENTREP2 EPAS1 EPDR1 EPHA3 EPHA7 EPHB4 EPOR EPS8L2 ERBB2 ERBB4 ERG ETNK2 EXT1 F2RL2 F3 FAM171A1 FAM50B FAP FAT1 FAT3 FAT4 FBLIM1 FBLN1 FBLN5 FBN1 FBN2 FBP1 FBXL7 FERMT1 FERMT2 FEZ1 FGD1 FGF10 FGF2 FGFR1 FGFR2 FGL1 FHL1 FHOD3 FIGN FILIP1 FKBP10 FKBP9 FLNC FLRT2 FLT1 FMOD FN1 FNDC5 FOXF1 FRAS1 FREM1 FRY FRZB FST FSTL1 FSTL3 FTCD FXYD6 FZD4 GABBR1 GABRA2 GABRA5 GABRB2 GAL GALNT16 GALNT5 GAP43 GATA6 GDF6 GDF7 GEM GFPT2 GFRA1 GHR GJA1 GLI2 GLIS2 GLP2R GLT8D2 GNB3 GP9 GPC3 GPER1 GPR161 GPR173 GPR176 GPR78 GPRC5A GPRC5B GPSM1 GPX8 GREB1L GRID1 GRIP2 GRM1 GSTM3 GUCY1A1 GUCY1A2 GULP1 GXYLT2 GYG2 H1-1 H2AC13 H2AC17 H2AC8 H2BC11 H2BC5 H3C10 H3C12 H3C7 H4C11 HAND2 HAS2 HEPH HGF HHAT HHIP HIF3A HIP1 HMCN1 HOPX HOXA11 HOXA13 HOXB9 HOXC10 HOXC6 HOXC9 HS6ST2 HSD17B2 HSD17B6 HSPA12A HSPB1 HSPB8 HTR2C HUNK IGDCC4 IGF2 IGFBP5 IGFBP7 IL11 INHBA INSYN1 IP6K3 IRS1 ISLR ISM1 ITGA11 ITGA3 ITIH3 ITIH5 ITM2A JAM3 JPH1 JPH2 KALRN KANK4 KAZALD1 KAZN KCND3 KCNE4 KCNG1 KCNH2 KCNJ8 KCNK1 KCNN2 KCNS3 KCNT2 KCTD15 KCTD16 KDELR3 KDM5D KDR KIAA1217 KIAA1549 KIF1A KIF26A KIF26B KIRREL1 KLF12 KLF5 KLHDC7B KLHL29 KNDC1 KRT19 L1CAM L1TD1 LAMA1 LAMA2 LAMA3 LAMA5 LAMB1 LAMC2 LAMC3 LARGE2 LARP6 LEFTY2 LGALS3BP LIF LIFR LIMS2 LIX1 LMCD1 LMOD1 LMTK1 LOX LOXL1 LOXL2 LOXL4 LPAR3 LRCH2 LRP2 LRP4 LRRC17 LRRC32 LRRC4B LRRC61 LRRC75A LRRN1 LRRN2 LRRN4 LRRTM4 LSAMP LTBP1 LTBP2 LUM LURAP1L LUZP2 LZTS1 MAB21L2 MAGEE1 MAGI2 MAMLD1 MAP1A MAP1B MAP6D1 MAP7 MAP9 MATN2 MB MCAM MCTP2 MDFI MDK ME3 MEIS2 MEIS3 MEST MET MFAP2 MFAP4 MFAP5 MGP MID1 MID2 MKX MME MMP13 MMP16 MMP24 MPV17L MRAP2 MRAS MSRB3 MSX1 MXRA5 MXRA8 MYH10 MYH14 MYL4 MYL9 MYO5B MYOCD MYRF NAALAD2 NALF1 NAP1L3 NAV2 NCAM2 NCKAP1 NEBL NEK5 NELL1 NFATC4 NFIA NFIB NFIX NID2 NINL NKAIN4 NNMT NOG NOS3 NOTCH3 NOX4 NPAS2 NPAS3 NPNT NPTX2 NPTXR NR1H3 NR2F2 NRGN NRN1 NRP2 NSG1 NUPR1 NXPH4 OBSCN OBSL1 ODAPH OGN OLFML2A OPRD1 OSBP2 OSBPL10 OSBPL5 OSM OSMR P2RY2 P3H3 P3H4 P4HA3 PABPC4L PAK3 PALM PALMD PAMR1 PANX2 PAPLN PAPPA PARD3 PARD3B PARD6G PARVA PAWR PAX8 PCDH10 PCDH19 PCDH7 PCDH9 PCDHA12 PCDHAC2 PCDHB5 PCDHGA12 PCDHGA3 PCDHGA4 PCDHGA5 PCDHGA6 PCDHGA7 PCDHGA8 PCDHGB3 PCDHGB5 PCOLCE PCOLCE2 PCSK1N PCSK6 PCSK9 PDE10A PDGFRB PDK4 PDLIM3 PDLIM4 PDPN PDZD2 PDZRN3 PEAR1 PERP PFN2 PGA3 PGA5 PGM5 PHETA2 PHLDB1 PHLDB2 PID1 PITPNM2 PITX1 PITX2 PKD2L1 PKIG PKNOX2 PKP2 PLA2R1 PLAC9 PLCB1 PLCB4 PLCE1 PLEKHG1 PLEKHG4B PLOD2 PLPP3 PLS3 PLTP PLXNA4 PLXNB3 PNMA2 POSTN POTEF PPARG PPL PPP1R3C PRDM6 PRICKLE2 PRKG1 PROSER2 PRR16 PRSS12 PRSS23 PRSS35 PSD PTCH1 PTGES PTGFR PTK7 PTPRD PTPRF PTPRT PTPRU PTPRZ1 PXDN PXYLP1 PYGO1 QNG1 RAB3B RAI14 RANBP3L RAPGEF3 RARRES2 RASGRF2 RASL10B RBM46 RCN1 REEP2 RELN RETREG1 RFLNA RFTN2 RGS11 RGS16 RGS4 RGS5 RGS9 RGS9BP RHBDF1 RIMBP2 RIMS1 RIMS2 RND3 RNF112 RNF150 RNF152 ROR1 RORA RPS4Y1 RSPO2 RTL1 S100A16 SACK1G SAGE1 SALL2 SAMD5 SCARA3 SCARF2 SCG2 SCN8A SCRG1 SCUBE1 SCUBE3 SDC1 SDC2 SDC3 SEMA3B SEMA3D SEMA5A SEMA6A SEPTIN8 SERPINE1 SERPINE2 SERPINH1 SERTAD4 SETBP1 SEZ6L2 SFRP1 SGCE SGMS2 SH2D4A SH3BGRL2 SH3D19 SH3GL3 SH3RF2 SHANK1 SHANK2 SHANK3 SHC2 SHROOM2 SHROOM3 SIGLEC14 SLC16A2 SLC18A3 SLC1A1 SLC22A17 SLC22A3 SLC22A4 SLC22A5 SLC28A3 SLC2A10 SLC2A14 SLC47A1 SLC49A3 SLC4A3 SLC6A17 SLC6A7 SLC6A8 SLC6A9 SLC7A11 SLIT2 SLITRK5 SMARCD3 SMOC2 SNAI2 SNTB2 SORBS1 SORBS2 SORCS2 SOX11 SOX5 SOX6 SPARC SPEG SPINK5 SPON1 SPON2 SPTBN2 SPTLC3 SSC5D ST6GAL2 ST6GALNAC3 ST6GALNAC5 STC2 STMN2 STOX2 STRA6 STXBP5L STXBP6 STYK1 SULF1 SULT1A1 SUSD5 SVEP1 SYDE1 SYNC SYNPO SYNPO2 SYTL2 TAGLN TBC1D2 TBX2 TCEA3 TCF7L1 TDRP TEAD1 TEAD2 TEAD3 TEK TENM3 TENT5C TET1 TGFB1I1 THBS1 THBS2 THSD4 THY1 TIMP3 TINAGL1 TLCD3A TLCD4 TM4SF19 TMCC2 TMEM119 TMEM130 TMEM132A TMEM151A TMEM25 TMEM47 TMEM98 TNFRSF19 TNNC1 TNNI1 TNNT2 TPBG TPD52L1 TPM1 TPM2 TPST1 TREML2 TRHDE TRIB3 TRIL TRO TRPV3 TSKU TSPAN18 TSPAN9 TTC28 TTC34 TTLL7 TUB TUBB2B TUBB6 TUSC3 TWIST1 UACA UCHL1 UNC5C UPK3BL1 USP43 USP9Y VANGL2 VASN VAT1L VCAN VEGFA VGLL3 VLDLR VTN WFDC1 WLS WNT10B WNT2 WNT7B WWC1 WWTR1 XRCC4 YAP1 ZBTB7C ZFPM2 ZMAT4 ZNF185 ZNF215 ZNF429 ZNF521 ZNF69 ZNF711 ZNF853

Column: 41380_2024_2529_MOESM2_ESM.xlsx-9-CTRL_clozapine_vs_Ctrl; 41380_2024_2529_MOESM2_ESM.xlsx-9-Unnamed_1
Genes (57): ABCA1 ABCG1 ADHFE1 ANGPT4 ANKRD24 AOC1 ARC ASPNAT AZU1 BSN CACNA1H CD300E CDCP1 CDKN1C CEACAM4 CFAP298-TCP10L CFAP54 CXCR4 DSCAM FOSB GJC2 GLP1R GPX3 HPGD HSF4 IFITM10 IGLON5 IHO1 IL1RN INHA KLHDC8B MAFA MAL MCEMP1 MELTF METRN MIPOL1 MTCL1 MYRFL NT5M OR5B21 PKD2L1 PLCH1 RANBP3L RASD1 RASL10A RHOJ ROM1 SCN5A SEMA5B SLC25A2 SLC6A12 SMPDL3B SOCS1 TNFRSF18 TREML2 ZNF497

Column: 41380_2024_2529_MOESM2_ESM.xlsx-10-ST_clozapine_vs_ST; 41380_2024_2529_MOESM2_ESM.xlsx-10-Unnamed_1
Genes (115): AASS ADAMTS8 ADAMTSL3 AFF3 AKAP12 ALDH1L2 APLNR ASNS ATP7B BDNF BIRC3 BTLA CAMK2A CAMK2N1 CCL22 CD200R1 CD70 CHAT CHN1 CHRDL2 CLIP3 CNTFR COBLL1 COL2A1 CPZ CRB2 CXCL14 DENND2A DRD1 EGFL6 ENDOD1 ENHO EPHA7 FERMT1 FGFR2 FILIP1 FOXD1 GFRA3 GHR GLP1R GNAL GPR173 GPR39 GREB1L GRIA3 HAND2 HGF HOXC4 HOXC6 HOXD10 HOXD9 IL2RG INMT INSYN1 KLHL31 LAMA3 LAMP3 LGR6 LNX1 LRP4 LRRTM1 LTBP1 MEOX1 MYL7 NEBL NFATC4 NLRP2 OR51E2 PCDH19 PCSK6 PDLIM3 PGM5 PHGDH PLAC9 PLCE1 PLPPR4 PSAT1 PTH1R RANBP3L RET RETREG1 RNF112 RSPO4 RTL1 RUNX1T1 SAMD11 SCRG1 SCUBE1 SDK2 SELENBP1 SEMA6D SIX4 SLC18A3 SLC6A12 SLC6A17 SMARCD3 SMPDL3B SNX22 SRRM3 SSTR1 ST6GALNAC3 STC1 STRA6 SYT10 TBX4 TCF21 TIMP3 TINAGL1 TMEM158 TNS1 TWIST1 UNC5C VAT1L WFIKKN2 WNT2

Column: 41380_2024_2529_MOESM2_ESM.xlsx-11-HT_clozapine_vs_HT; 41380_2024_2529_MOESM2_ESM.xlsx-11-Unnamed_1
Genes (141): ABCA1 ABCG1 ACTA2 ADAM12 ADAM33 ADAMTS1 ADAMTS12 ADAMTS9 ADGRB2 ARHGAP29 ARHGAP8 ARHGEF10 ASS1 AXIN2 BAMBI BCAS4 C14orf132 C1S CACNA2D1 CADPS2 CAVIN1 CCL4L2 CDH7 CLEC9A CPE CREB3L1 CRISPLD2 CYP1A1 DACT1 DNALI1 DOCK9 DZIP1 EGFL6 EGLN3 EMILIN1 ERC2 FAM171A1 FAM47E FAT3 FBLN5 FGF18 FREM1 FST FXYD6 GGN GJA1 GPR176 GPRC5B GRID1 GUCY1A2 HAND2 HGF HPX HS3ST3A1 HSF4 IHO1 IRS1 JAKMIP3 JPH2 KCNE4 KCNMA1 KCTD16 KLHDC8B KLHL29 LOXL1 LOXL2 MAFA MAP1A MCTP2 MSX1 MXRA8 NAV2 NCKAP1 NFATC4 NOX4 NRARP NUPR1 OSBPL10 PALM PAPPA PCDH10 PDGFRB PLCE1 PLOD2 PLPP3 PLS3 POSTN PPARG PTPRF PTPRU PYGO1 RAI14 RASL10B RGS4 RHBDF1 RNASE2 RSPO2 SCRG1 SCUBE2 SDC1 SDCBP2 SDS SEMA6A SEMA6D SERPINE1 SGCE SHROOM3 SLC47A1 SLC7A11 SLIT2 SMARCD3 SMIM35 SORCS2 SOX11 SPEG SPON2 SPTBN2 SSC5D ST6GALNAC3 ST6GALNAC5 STC2 STXBP5L STXBP6 SUGCT SYDE1 SYNPO2 TAGLN TCF7L1 TDRD9 TEAD1 TGFB1I1 TMEM255A TMEM45A TNS1 TSKU TSPAN5 TSPAN9 TUSC3 UCHL1 UTF1 WNT2

Column: 41380_2024_2529_MOESM2_ESM.xlsx-12-Ctrl_minocycline_vs_Ctrl; 41380_2024_2529_MOESM2_ESM.xlsx-12-Unnamed_1
Genes (12): ASCL4 CA12 CCL4L2 EGR1 EGR3 FBXO43 FOS FOSB FYB2 MNS1 SYT1 ZNF610

Column: 41380_2024_2529_MOESM2_ESM.xlsx-13-ST_minocycline_vs_ST
Genes (572): AASS ABI3BP ABTB2 ACOX2 ACTA2 ACTC1 ADAM12 ADAM33 ADAMTS17 ADAMTS19 ADAMTS20 ADAMTS4 ADAMTS6 ADAMTS7 ADAMTS9 ADAMTSL3 ADCY5 ADGRA2 ADGRB2 ADGRL3 ADM2 AEBP1 AFF2 AJUBA AKAP12 AKAP5 ALDH1L2 ALPK2 AMIGO2 AMOTL1 AMOTL2 ANXA3 APBB1 APLNR APLP1 AQP1 AQP4 ARFGEF3 ARHGAP23 ARHGAP24 ARHGAP28 ARHGAP29 ARMH4 ARSI ARSJ ASPG ASPN ASXL3 ATP7B ATRNL1 AXIN2 B3GALT2 B3GNT9 B4GALNT4 BACH2 BAMBI BBOF1 BCAR1 BCAS4 BCL11A BDKRB2 BDNF BGN BMP6 BMPER C1S C3orf52 CACNA1C CACNA2D1 CADM3 CAMK2A CAND2 CAP2 CAPN6 CAV2 CAVIN1 CAVIN3 CCDC8 CCDC80 CCKBR CCN1 CCN2 CD200 CD248 CDC42EP5 CDH11 CDH2 CDH7 CDKN2B CEP126 CERCAM CGNL1 CGREF1 CHAC1 CHAT CHGB CHN1 CHRDL2 CHRNA3 CHST3 CHSY3 CILP CILP2 CKAP4 CLIP3 CLMP CLSTN2 CLU CNKSR2 CNKSR3 CNN3 CNTFR CNTN5 CNTN6 COBLL1 COL11A1 COL12A1 COL15A1 COL16A1 COL1A1 COL1A2 COL21A1 COL27A1 COL2A1 COL3A1 COL4A1 COL4A2 COL4A5 COL5A1 COL5A2 COL6A3 COL8A1 COPZ2 CPXM2 CRABP1 CRACD CRB2 CREB3L1 CRIM1 CRIP2 CRISPLD2 CSGALNACT1 CSPG4 CSRP2 CTDSPL CTNND2 CTTN CXCL14 CYB5R2 CYP2W1 DAAM2 DACT1 DCHS1 DCN DDR2 DES DKK3 DLC1 DLK1 DMRTA1 DNAJC6 DOCK9 DPP10 DPP4 DPYSL3 DSC3 DSG2 DUSP8 DYNC1I1 DZIP1 EBF4 ECE1 EFEMP2 EFNB2 EGFL6 EGLN3 EHD2 EHD3 EMILIN1 EMP2 ENAH ENDOD1 ENPP1 EPHA7 EPHB4 EPS8L2 ETNK2 EXT1 F2RL2 F3 FAM163A FAM229B FAT3 FAT4 FBLN2 FBN1 FBXL2 FERMT1 FERMT2 FGF10 FGF13 FGF2 FGFR2 FHOD3 FIBIN FILIP1 FJX1 FKBP10 FLRT2 FLRT3 FLT1 FLT3 FMOD FN1 FRAS1 FREM1 FRMD6 FST FSTL1 FSTL3 FXYD6 GABRA2 GABRQ GAP43 GDF7 GFPT2 GHR GJA1 GLT8D2 GNG11 GPC3 GPER1 GPR176 GPRC5A GPRC5B GPSM1 GPX8 GREB1L GRID1 GXYLT2 HAND2 HAS2 HEPH HGF HIF3A HMCN1 HOXC6 HOXC8 HPX HS6ST2 HSPA12A HSPB6 HSPB8 HUNK IGDCC4 IGF2 IGFBP5 IGSF9B INHBE INMT INSYN1 INSYN2A IRS1 ISLR ITGA1 ITGA11 ITM2A JAM3 JCAD JPH1 JPH2 KANK4 KAZALD1 KCND3 KCNE4 KCNH2 KCNJ3 KCNK1 KCNK3 KCNMA1 KCNN2 KCTD16 KDELR3 KDR KIAA1549 KIF26A KIRREL1 KLF2 KLHDC7B KRT19 KRT8 LAMA1 LAMA2 LAMB1 LAMC2 LAMC3 LARGE2 LEFTY2 LGALS3BP LIMS2 LIN7A LMCD1 LMOD1 LOX LOXL1 LOXL2 LPO LRCH2 LRFN5 LRP2 LRP4 LRRC32 LRRC4B LRRC4C LRRN2 LSAMP LTBP1 LUM LZTS1 MAB21L2 MAGEL2 MAP1A MAP1B MAP9 MATCAP2 MATN2 MATN3 MCAM MCTP2 MDK MEOX1 MEST MFAP4 MFAP5 MGP MID1 MME MMP16 MMP2 MMP28 MOXD1 MSRB3 MXRA5 MXRA8 MYH10 MYL4 MYL7 MYL9 MYOCD MYRF NAALAD2 NALF1 NAP1L3 NAV2 NCKAP1 NDFIP2 NEBL NEK5 NELL1 NFATC4 NFIX NID2 NNMT NOG NOX4 NPNT NRXN1 NSG1 NXPH4 NYNRIN ODAPH OGN OLFML2A OPRD1 OR51E2 P3H4 PABPC4L PALM PARD3 PAWR PBX1 PCDH10 PCDH18 PCDHAC2 PCOLCE PCSK6 PDE5A PDGFRB PDLIM3 PDPN PDZD2 PDZRN3 PEG10 PERP PFN2 PGM5 PHGDH PHLDB2 PITX1 PITX2 PKHD1L1 PKNOX2 PKP2 PLAC9 PLCE1 PLD5 PLPP3 PLPPR4 PLS3 PLSCR4 PLXNA4 PNMA2 POSTN PPEF1 PPL PRDM6 PRELP PRKD1 PSAT1 PTGES PTGFR PTK7 PTPRD PTPRF PTPRS PTPRT PTPRU PURG PYGO1 RAB36 RAB3B RADIL RAI14 RASGRF2 RBPMS RBPMS2 RCN1 RELN RETREG1 RGS4 RGS5 RGS9 RIMS1 RIMS2 RND3 RNF112 RNF150 RNF152 ROBO2 ROR1 RSPO2 RTL1 RYR2 S1PR3 SALL2 SAMD5 SBSPON SCARA3 SCARF2 SCG2 SCN8A SCRG1 SCUBE1 SDK2 SELENBP1 SELENOM SEMA3B SEMA6A SEMA6D SERPINE2 SFRP1 SGCD SGCE SH3D19 SH3GL3 SHROOM3 SHROOM4 SLC18A3 SLC22A17 SLC22A3 SLC24A3 SLC2A10 SLC39A2 SLC6A17 SLC6A9 SLIT2 SLIT3 SLITRK5 SMAD3 SMAD9 SMO SMTNL2 SNAI2 SORBS2 SORCS2 SOX13 SOX6 SPARC SPEG SPOCK1 SPON1 SPON2 SPTBN2 SSC5D SSTR1 ST6GALNAC3 ST6GALNAC5 STC2 STRA6 STXBP5L STXBP6 SV2A SVEP1 SYBU SYNC SYNM SYNPO SYNPO2 TAC3 TAFA5 TAGLN TBX2 TCF7L1 TEAD3 TEK TENM3 TENT5C TGFB1I1 TGFB3 TGFBR3 TINAGL1 TLCD4 TMCC2 TMEM132A TMEM151A TMEM45A TMEM47 TMEM88 TMEM98 TNC TNFRSF19 TNFRSF25 TNNC1 TNNT2 TNS1 TPM1 TRHDE TRIM2 TRO TRPC1 TSKU TSPAN5 TSPAN9 TTLL7 TUSC3 UACA UCHL1 VAT1L VCAN VLDLR VTN WFDC1 WNT2 WTIP WWTR1 XRCC4 YAP1 ZC3H12B ZFHX4 ZNF185 ZNF395 ZNF853

Column: 41380_2024_2529_MOESM2_ESM.xlsx-13-Unnamed_1
Genes (574): AASS ABI3BP ABTB2 ACOX2 ACTA2 ACTC1 ADAM12 ADAM33 ADAMTS17 ADAMTS19 ADAMTS20 ADAMTS4 ADAMTS6 ADAMTS7 ADAMTS9 ADAMTSL3 ADCY5 ADGRA2 ADGRB2 ADGRL3 ADM2 AEBP1 AFF2 AJUBA AKAP12 AKAP5 ALDH1L2 ALPK2 AMIGO2 AMOTL1 AMOTL2 ANXA3 APBB1 APLNR APLP1 AQP1 AQP4 ARFGEF3 ARHGAP23 ARHGAP24 ARHGAP28 ARHGAP29 ARMH4 ARSI ARSJ ASPG ASPN ASXL3 ATP7B ATRNL1 AXIN2 B3GALT2 B3GNT9 B4GALNT4 BACH2 BAMBI BBOF1 BCAR1 BCAS4 BCL11A BDKRB2 BDNF BGN BMP6 BMPER C1S C3orf52 CACNA1C CACNA2D1 CADM3 CAMK2A CAND2 CAP2 CAPN6 CAV2 CAVIN1 CAVIN3 CCDC8 CCDC80 CCKBR CCN1 CCN2 CD200 CD248 CDC42EP5 CDH11 CDH2 CDH7 CDKN2B CEP126 CERCAM CGNL1 CGREF1 CHAC1 CHAT CHGB CHN1 CHRDL2 CHRNA3 CHST3 CHSY3 CILP CILP2 CKAP4 CLIP3 CLMP CLSTN2 CLU CNKSR2 CNKSR3 CNN3 CNTFR CNTN5 CNTN6 COBLL1 COL11A1 COL12A1 COL15A1 COL16A1 COL1A1 COL1A2 COL21A1 COL27A1 COL2A1 COL3A1 COL4A1 COL4A2 COL4A5 COL5A1 COL5A2 COL6A3 COL8A1 COPZ2 CPXM2 CRABP1 CRACD CRB2 CREB3L1 CRIM1 CRIP2 CRISPLD2 CSGALNACT1 CSPG4 CSRP2 CTDSPL CTNND2 CTTN CXCL14 CYB5R2 CYP2W1 DAAM2 DACT1 DCHS1 DCN DDR2 DES DKK3 DLC1 DLK1 DMRTA1 DNAJC6 DOCK9 DPP10 DPP4 DPYSL3 DSC3 DSG2 DUSP8 DYNC1I1 DZIP1 EBF4 ECE1 EFEMP2 EFNB2 EGFL6 EGLN3 EHD2 EHD3 EMILIN1 EMP2 ENAH ENDOD1 ENPP1 EPHA7 EPHB4 EPS8L2 ETNK2 EXT1 F2RL2 F3 FAM163A FAM229B FAT3 FAT4 FBLN2 FBN1 FBXL2 FERMT1 FERMT2 FGF10 FGF13 FGF2 FGFR2 FHOD3 FIBIN FILIP1 FJX1 FKBP10 FLRT2 FLRT3 FLT1 FLT3 FMOD FN1 FRAS1 FREM1 FRMD6 FST FSTL1 FSTL3 FXYD6 GABRA2 GABRQ GALNT13 GAP43 GDF7 GFPT2 GHR GJA1 GLT8D2 GNG11 GPC3 GPER1 GPR176 GPRC5A GPRC5B GPSM1 GPX8 GREB1L GRID1 GXYLT2 HAND2 HAS2 HEPH HGF HIF3A HMCN1 HOXC6 HOXC8 HPX HS6ST2 HSPA12A HSPB6 HSPB8 HUNK IGDCC4 IGF2 IGFBP5 IGSF9B INHBE INMT INSYN1 INSYN2A IRS1 ISLR ITGA1 ITGA11 ITM2A JAM3 JCAD JPH1 JPH2 KANK4 KAZALD1 KCND3 KCNE4 KCNH2 KCNJ3 KCNK1 KCNK3 KCNMA1 KCNN2 KCTD16 KDELR3 KDR KIAA1549 KIF26A KIRREL1 KLF2 KLHDC7B KRT19 KRT8 LAMA1 LAMA2 LAMB1 LAMC2 LAMC3 LARGE2 LEFTY2 LGALS3BP LIMS2 LIN7A LMCD1 LMOD1 LOX LOXL1 LOXL2 LPO LRCH2 LRFN5 LRP2 LRP4 LRRC32 LRRC4B LRRC4C LRRN2 LSAMP LTBP1 LUM LZTS1 MAB21L2 MAGEL2 MAP1A MAP1B MAP9 MATCAP2 MATN2 MATN3 MCAM MCTP2 MDK MEOX1 MEST MFAP4 MFAP5 MGP MID1 MME MMP16 MMP2 MMP28 MOXD1 MSRB3 MXRA5 MXRA8 MYH10 MYL4 MYL7 MYL9 MYOCD MYRF NAALAD2 NALF1 NAP1L3 NAV2 NCKAP1 NDFIP2 NEBL NEK5 NELL1 NFATC4 NFIX NID2 NNMT NOG NOX4 NPNT NRXN1 NSG1 NXPH4 NYNRIN ODAPH OGN OLFML2A OPRD1 OR51E2 P3H4 PABPC4L PALM PARD3 PAWR PBX1 PCDH10 PCDH18 PCDHAC2 PCOLCE PCSK6 PDE5A PDGFRB PDLIM3 PDPN PDZD2 PDZRN3 PEG10 PERP PFN2 PGM5 PHGDH PHLDB2 PITX1 PITX2 PKHD1L1 PKNOX2 PKP2 PLAC9 PLCE1 PLD5 PLPP3 PLPPR4 PLS3 PLSCR4 PLXNA4 PNMA2 POSTN PPEF1 PPL PRDM6 PRELP PRKD1 PSAT1 PTGES PTGFR PTK7 PTPRD PTPRF PTPRS PTPRT PTPRU PURG PYGO1 RAB36 RAB3B RADIL RAI14 RASGRF2 RBPMS RBPMS2 RCN1 RELN RETREG1 RFLNA RGS4 RGS5 RGS9 RIMS1 RIMS2 RND3 RNF112 RNF150 RNF152 ROBO2 ROR1 RSPO2 RTL1 RYR2 S1PR3 SALL2 SAMD5 SBSPON SCARA3 SCARF2 SCG2 SCN8A SCRG1 SCUBE1 SDK2 SELENBP1 SELENOM SEMA3B SEMA6A SEMA6D SERPINE2 SFRP1 SGCD SGCE SH3D19 SH3GL3 SHROOM3 SHROOM4 SLC18A3 SLC22A17 SLC22A3 SLC24A3 SLC2A10 SLC39A2 SLC6A17 SLC6A9 SLIT2 SLIT3 SLITRK5 SMAD3 SMAD9 SMO SMTNL2 SNAI2 SORBS2 SORCS2 SOX13 SOX6 SPARC SPEG SPOCK1 SPON1 SPON2 SPTBN2 SSC5D SSTR1 ST6GALNAC3 ST6GALNAC5 STC2 STRA6 STXBP5L STXBP6 SV2A SVEP1 SYBU SYNC SYNM SYNPO SYNPO2 TAC3 TAFA5 TAGLN TBX2 TCF7L1 TEAD3 TEK TENM3 TENT5C TGFB1I1 TGFB3 TGFBR3 TINAGL1 TLCD4 TMCC2 TMEM132A TMEM151A TMEM45A TMEM47 TMEM88 TMEM98 TNC TNFRSF19 TNFRSF25 TNNC1 TNNT2 TNS1 TPM1 TRHDE TRIM2 TRO TRPC1 TSKU TSPAN5 TSPAN9 TTLL7 TUSC3 UACA UCHL1 VAT1L VCAN VLDLR VTN WFDC1 WNT2 WTIP WWTR1 XRCC4 YAP1 ZC3H12B ZFHX4 ZNF185 ZNF395 ZNF853

Column: 41380_2024_2529_MOESM2_ESM.xlsx-14-HT_minocycline_vs_HT; 41380_2024_2529_MOESM2_ESM.xlsx-14-Unnamed_1
Genes (94): AASS ACTG2 ADAMTS6 ADGRB2 AK4 ALDH1L2 ALPK2 ANGPTL2 ARHGAP23 ARHGAP28 ARSI C1S C6orf132 CCL4 CILP2 CLGN COL21A1 COL2A1 COPZ2 CSRP2 CYP2W1 DOCK6 DOCK9 EFNA5 EGFL6 EPS8L2 FAT3 FGFR2 FOSB FST G0S2 GDF7 GLI2 GLT8D2 GRID1 GUCY1A1 GULP1 HAND2 HGF HIF3A HSPG2 IGF2 IGFBP7 JPH1 KAZN KCNE4 KCTD16 LIMS2 LOXL2 LTBP1 MDK MFAP4 MID1 MLXIPL MXRA8 MYRF NFIX NNMT NRXN3 OGN OSBPL10 P4HA3 PALM PCDH10 PHLDB2 PLCE1 PLXNA4 RAB3B RASL10B RNF152 SCRG1 SEMA6A SERPINE1 SGCE SH3D19 SHROOM3 SOX6 SPEG SPON2 ST6GALNAC5 SUSD5 SVEP1 TAGLN TENM3 TGFB1I1 TGFBR3 THBS1 TLCD4 TSPAN5 TTC39B TUSC3 UACA YAP1 YPEL1

Column: 41380_2024_2529_MOESM2_ESM.xlsx-15-Ctrl_sulforaphane_vs_Ctrl
Genes (196): ABCA1 ABCB4 ABCB6 ACE ADAM23 ADD2 ADM AGR2 ALDOC ANKRD55 ARHGAP8 ASNS B3GNT6 B3GNT7 C1orf115 CA12 CACNA1G CACNA1H CBR3 CCL22 CCR6 CCR7 CD101 CD1A CD1C CD1E CD207 CD244 CD300E CD5L CD74 CDH1 CDH20 CDKN2C CEACAM4 CES1 CFAP54 CFAP73 CGN CIITA CIMAP3 CIT CKB CLEC4F CLEC5A CLNK CNFN COL24A1 CX3CR1 CXCR3 CYSLTR2 DCDC2 DDIAS DEPDC1B DERL3 E2F7 E2F8 EBI3 EGR1 EGR2 EHF ENHO EPHX1 ESCO2 EXPH5 F13A1 F8 FAM111B FAM177B FCER1A FCGBP FCGR2B FCRL4 FOSB GABRA3 GAPT GASK1A GCLM GGTA1 GLT1D1 GNAO1 H2BC14 H3C13 HES1 HGD HLA-DOA HLA-DPA1 HLA-DPB1 HLA-DQA1 HLA-DQB1 HLA-DQB2 HLA-DRA HLA-DRB1 HLA-F HMGCS1 HMMR HMOX1 HPGD HTR2C IGF1 IKZF3 IL19 ITGA2B ITGB7 ITPR3 KCNA5 KCNMB1 KIT KITLG LCK LPAR3 LPAR5 LRRC36 LSR MANEAL MAP2K6 MAPK15 MARVELD2 ME1 MEIOC MKI67 MND1 MPEG1 MPZL2 MS4A4A MS4A4E MX1 MX2 MYBL2 MYBPC2 NCAM1 NEK2 NLRP12 NMT2 NOTCH4 NQO1 NRXN2 OASL OLFM2 OSGIN1 P2RX6 P2RY10 PANX2 PCDH12 PCDHGA3 PCDHGA6 PDE3B PDGFB PIEZO2 PIR PKD1L3 PLB1 PODNL1 POLN PPM1J PSMB9 REEP1 RHOJ RUFY4 SCN4B SCN5A SCN9A SELL SELPLG SEMA4A SHE SIGLEC1 SIGLEC15 SLC12A3 SLC18A2 SLC39A2 SLC48A1 SMPD3 SMPDL3B SPNS3 SPTA1 SRXN1 STING1 SYT1 TACSTD2 TALDO1 TLR10 TMEM236 TMT1B TNFRSF11A TNFRSF9 TNFSF10 TNNT1 TRPC6 TSGA10IP TUBA4A VEGFD VIPR1 XAF1 XKR4 ZC3H12B

Column: 41380_2024_2529_MOESM2_ESM.xlsx-15-Unnamed_1
Genes (198): ABCA1 ABCB4 ABCB6 ACE ADAM23 ADD2 ADM AGR2 ALDOC ANKRD55 ARHGAP8 ASNS B3GNT6 B3GNT7 C1orf115 CA12 CACNA1G CACNA1H CBR3 CCL22 CCR6 CCR7 CD101 CD1A CD1C CD1E CD207 CD244 CD300E CD5L CD74 CDH1 CDH20 CDKN2C CEACAM4 CES1 CFAP54 CFAP73 CGN CIITA CIMAP3 CIT CKB CLEC4F CLEC5A CLNK CNFN COL24A1 CX3CR1 CXCR3 CYP2B6 CYSLTR2 DCDC2 DDIAS DEPDC1B DERL3 E2F7 E2F8 EBI3 EGR1 EGR2 EHF ENHO EPHX1 ESCO2 EXPH5 F13A1 F8 FAM111B FAM177B FCER1A FCGBP FCGR2B FCGR2C FCRL4 FOSB GABRA3 GAPT GASK1A GCLM GGTA1 GLT1D1 GNAO1 H2BC14 H3C13 HES1 HGD HLA-DOA HLA-DPA1 HLA-DPB1 HLA-DQA1 HLA-DQB1 HLA-DQB2 HLA-DRA HLA-DRB1 HLA-F HMGCS1 HMMR HMOX1 HPGD HTR2C IGF1 IKZF3 IL19 ITGA2B ITGB7 ITPR3 KCNA5 KCNMB1 KIT KITLG LCK LPAR3 LPAR5 LRRC36 LSR MANEAL MAP2K6 MAPK15 MARVELD2 ME1 MEIOC MKI67 MND1 MPEG1 MPZL2 MS4A4A MS4A4E MX1 MX2 MYBL2 MYBPC2 NCAM1 NEK2 NLRP12 NMT2 NOTCH4 NQO1 NRXN2 OASL OLFM2 OSGIN1 P2RX6 P2RY10 PANX2 PCDH12 PCDHGA3 PCDHGA6 PDE3B PDGFB PIEZO2 PIR PKD1L3 PLB1 PODNL1 POLN PPM1J PSMB9 REEP1 RHOJ RUFY4 SCN4B SCN5A SCN9A SELL SELPLG SEMA4A SHE SIGLEC1 SIGLEC15 SLC12A3 SLC18A2 SLC39A2 SLC48A1 SMPD3 SMPDL3B SPNS3 SPTA1 SRXN1 STING1 SYT1 TACSTD2 TALDO1 TLR10 TMEM236 TMT1B TNFRSF11A TNFRSF9 TNFSF10 TNNT1 TRPC6 TSGA10IP TUBA4A VEGFD VIPR1 XAF1 XKR4 ZC3H12B

Column: 41380_2024_2529_MOESM2_ESM.xlsx-16-ST_sulforaphane_vs_ST
Genes (153): ABTB2 ACAN ACTA2 ADAMTS12 ADAMTS7 AEBP1 AFAP1 AJUBA AMIGO2 ANO4 ATRNL1 AXIN2 BMERB1 BMP4 BMP6 C1S CACNA2D1 CAP2 CAV2 CCDC8 CCN2 CD300E CDH11 CDKN2B CHN1 CILP CILP2 CLIP3 COL1A1 COL2A1 COL4A1 COL4A2 COL5A2 COMP CTTN DAAM2 DBN1 DDR2 DKK3 DMRTA1 DPP10 DPP4 DSC3 DYSF DZIP1 EHD2 EHD3 ELN EMILIN1 ENAH ENC1 EPHB4 F2RL2 FAP FBN1 FERMT2 FGF2 FGFR2 FKBP10 FLT1 FN1 FOXC1 FST FSTL3 GABRA2 GALNT16 GATA4 GFPT2 GPX8 GREM1 HAND2 HAPLN1 HDGFL3 HGF HMCN1 HOXA10 HOXA13 HOXC10 HOXC6 HS6ST2 HSPA12A ITM2A JCAD KCNMA1 KCTD16 KRT8 KRTAP19-8 LARP6 LIMCH1 LOXL2 LRRC32 LZTS1 MAP1B MARCHF4 MCAM MME MMP2 NCKAP1 NEFM NFIB NID2 NKAIN4 NNMT NOTCH4 NPR3 NT5E NTRK2 OAF OGN OPRD1 PAWR PCDH19 PDE3A PDLIM3 PHLDB2 PIR PITX2 PLCE1 PLS3 PLXNA4 PTGES PTK7 PTN PTPRK RAB3B RASGRF2 RGS5 RHOJ RIMS2 ROM1 SCN5A SCRG1 SCUBE3 SERPINE1 SHROOM4 SLC1A1 SLC22A3 SOX13 SPOCK3 SSC5D ST6GAL2 ST6GALNAC5 SYNPO2 TEAD2 TENM3 TMEM98 TPM1 TPM2 TUSC3 UACA UCHL1 VGLL3 WWTR1

Column: 41380_2024_2529_MOESM2_ESM.xlsx-16-Unnamed_1
Genes (154): ABTB2 ACAN ACTA2 ADAMTS12 ADAMTS7 AEBP1 AFAP1 AJUBA AMIGO2 ANO4 ATRNL1 AXIN2 BMERB1 BMP4 BMP6 C1S CACNA2D1 CAP2 CAV2 CCDC8 CCN2 CD300E CDH11 CDKN2B CHN1 CILP CILP2 CLIP3 COL1A1 COL2A1 COL4A1 COL4A2 COL5A2 COMP CTTN DAAM2 DBN1 DDR2 DKK3 DMRTA1 DPP10 DPP4 DSC3 DYSF DZIP1 EHD2 EHD3 ELN EMILIN1 ENAH ENC1 EPHB4 F2RL2 FAP FBN1 FERMT2 FGF2 FGFR2 FKBP10 FLT1 FN1 FOXC1 FST FSTL3 GABRA2 GALNT16 GATA4 GFPT2 GPX8 GREM1 HAND2 HAPLN1 HDGFL3 HGF HMCN1 HOXA10 HOXA13 HOXC10 HOXC6 HS6ST2 HSPA12A ITM2A JCAD KCNMA1 KCTD16 KRT8 KRTAP19-8 LARP6 LIMCH1 LOXL2 LRRC32 LZTS1 MAP1B MARCHF4 MCAM MME MMP2 NCKAP1 NEFM NFIB NID2 NKAIN4 NNMT NOTCH4 NPR3 NT5E NTRK2 OAF OGN OPRD1 PAWR PCDH19 PDE3A PDLIM3 PHLDB2 PIR PITX2 PLCE1 PLS3 PLXNA4 PTGES PTK7 PTN PTPRK RAB3B RASGRF2 RFLNA RGS5 RHOJ RIMS2 ROM1 SCN5A SCRG1 SCUBE3 SERPINE1 SHROOM4 SLC1A1 SLC22A3 SOX13 SPOCK3 SSC5D ST6GAL2 ST6GALNAC5 SYNPO2 TEAD2 TENM3 TMEM98 TPM1 TPM2 TUSC3 UACA UCHL1 VGLL3 WWTR1

Column: 41380_2024_2529_MOESM2_ESM.xlsx-17-HT_sulfoaphane_vs_HT; 41380_2024_2529_MOESM2_ESM.xlsx-17-Unnamed_1
Genes (130): ABCB6 ABCC3 ADAM23 ADAMTS17 ADCY1 ADGB ADM AGR2 AHNAK AIFM2 AK8 AMOT ANK3 AOC3 APOL3 ARHGAP8 BFSP2 C22orf42 CCL22 CCL5 CCR7 CES1 CHD5 CKB CLEC17A CLEC19A CLEC5A COCH COL1A1 COL1A2 COL3A1 COL5A2 CSPG4 CSRP2 CXCL8 CYP27A1 DAPK2 DHRS9 DPP4 DPYSL3 DSCAM E2F8 EDNRB EGF EGR2 EID3 EMILIN3 ENHO EPHX1 EPSTI1 FAM177B FCRL1 FLT3 FOXC1 GASK1A GCLM GRM1 H2BC18 H2BC26 H2BC5 H2BC6 H4C13 HIC1 IFI6 IFIT1 LAMP3 LILRA4 LILRA5 LIPG LRIT3 LRRC3B MAP2K6 ME1 MFSD2B MGST1 MSC MX1 NAV3 NCAM1 NKAPL NLRP12 NMT2 NOTCH3 NQO1 NRCAM NUDT7 NUP62CL OAS1 OAS3 OASL OLFM2 OSGIN1 PALLD PALM2AKAP2 PANX2 PBK PDGFB PDK4 PIEZO2 PIR PLAAT4 PLAAT5 PLEKHA7 PLEKHB1 PLXDC1 PNMA8C PPARG PPFIA4 RAB3B RAD51 SAMD9L SCN9A SDCBP2 SELL SIGLEC15 SLC16A10 SLC22A4 SLC48A1 SLC4A3 SLC7A11 SMIM35 SRXN1 SYCP2 TALDO1 TDRD9 UCHL1 UTF1 VEGFD WNT5B XAF1
